Source: Rummagene, which extracts columns of genes from supplementary tables. Genes are given as human symbols even where the study used another organism, and not in the table's order.

Genes (5): CHRM1 CHRM2 CHRM3 CHRM4 CHRM5
Column: mv-v15-464.nxml--Receptor_subtype
Caption: of the five mAChR genes were amplified using PCR and incorporating tree shrew-specific primers (**Table 1**)  Muscarinic receptor subtype oligonucleotide primers and optimized real-time PCR conditionsForwardCHRM1CHRM2CHRM3CHRM4CHRM5

Paper: PMC2649308
